Paper: PMC11572555
Source: Rummagene, which extracts columns of genes from supplementary tables. Genes are given as human symbols even where the study used another organism, and not in the table's order.

Column: v1.xml-Table_2-Gene
Genes (8): AR, ATM, ERBB2, FGFR1, IDH1, JAK3, PIK3CA, TP53
